Paper: PMC7028921
Gene lists read by software from the paper's tables and supplementary files (Rummagene). Names were converted to human gene symbols, whatever the organism studied; row order is not kept.

Column: 41419_2020_2314_MOESM2_ESM.docx-0-Target_gene
Caption: Quantitative PCR Protocol (TaKaRa, Shiga, Japan). The primer sequences are listed in Supplemental Table **2**  Supplemental Table 2. Primers for qPCR
Genes (10): ARG1, CCL2, CXCL10, GAPDH, IL10, IL6, MMP13, MMP3, NR1D1, PTGS2
